Paper: PMC8977626
Gene lists read by software from the paper's tables and supplementary files (Rummagene). Names were converted to human gene symbols, whatever the organism studied; row order is not kept.

Column: fgene-13-838869.nxml--Name
Caption: as hub genes of the whole network, enriched in cell cycle and DNA replication (**Table 1**)  The top ten genes ranked as hub genes by the MCC algorithmMCM2MCM7MCM4MCM6MCM5MCM3MCM10CDC7CDC6GINS1
Genes (10): CDC6, CDC7, GINS1, MCM10, MCM2, MCM3, MCM4, MCM5, MCM6, MCM7
